Paper: PMC7237663 (part 3 of 6)
Gene lists read by software from the paper's tables and supplementary files (Rummagene). Names were converted to human gene symbols, whatever the organism studied; row order is not kept.

Column: 41467_2020_16239_MOESM7_ESM.xlsx-16_Fig3e-Gene
Genes (1949): POLR3G, CYB5A, MYADM, IL6ST, KCNQ3, SPINT2, PITPNA, NAIP, CCL28, PARM1, KCTD14, COG5, ECT2, BDKRB1, PI4KA, LZTS3, AHR, KIAA1217, ARHGEF12, MACO1, TMBIM6, H1-2, CYP2A7, RHOH, SPINT1, SLC6A14, H2BC21, SMAD5, PIGO, DNAJC22, TOP1, CDC42EP5, INSIG1, ASB2, LRP5, PILRB, C2, MAGT1, SS18L1, SH3BGRL, PPM1K, CDK12, GPX8, BPIFA1, CFH, SOAT1, PRSS23, SGSH, UBE2Q1, SREBF1, LMAN1, GPR157, EBP, LRIG1, RAB3D, GCH1, CDK5RAP2, DBI, RAB27A, IL20RB, ARHGAP26, DDR2, CPEB4, RBM26, ADGRG1, MITF, VPS13C, CHAD, THOC2, SGSM1, COPE, VWA1, DDX17, UBE3A, SLC1A5, H1-0, GGCX, FNDC3B, AHCYL2, MANSC1, PRICKLE2, CASZ1, RAF1, SECISBP2L, DDX1, GCC2, HSPA4, STEAP2, MB, SLC52A2, RNASET2, CA12, ADAM28, PRP4K, SQLE, HLCS, PRKAR1A, PSCA, SLFN11, GNE, ZNF43, MTA1, KIF5B, DOCK4, PGP, SEC22B, HLA-A, SIRAL2, ZKSCAN7, DHRSX, MT1F, C11orf24, PROM2, KISS1, OSTC, KDELR1, CMYA5, ISOC2, SAA1, S100A1, PRSS8, BOD1L1, LRRC41, SLC4A4, MAVS, CD74, NFIB, SLC20A1, NPNT, ALPK3, SLC33A1, SLC35H1, SUSD6, HSP90B1, KDELR3, SAT1, PTBP3, GOLGB1, RPRM, TTC39A, BCAS1, CLDN10, CDV3, MPHOSPH8, VWA7, MINDY1, DNAJC21, IRS2, METRN, VSIG2, ALDH1L1, ZNF605, FOXA1, GARIN4, PIK3CB, TM9SF2, HGSNAT, GPCPD1, TAF10, ZNF652, FMN1, PKM, ODF2L, USP3, WSB1, CCND3, GCAT, UBXN4, SRPRB, EIF4G3, ABCF1, MAPK1, DNAJB11, KLF15, FBXL6, SYNE2, CYLD, USO1, ERAP2, HDLBP, CSNK1G2, ASRGL1, LMF2, EPS8, TMCO1, GGCT, PACSIN2, CCDC69, PDGFRL, MYO5C, KLK12, ITFG1, ANG, CLTC, DDB1, KDM7A, GPAT4, CTSB, HLA-DRA, TBC1D8B, TSPAN19, CLIC4, GDI2, GPR160, STEAP4, TMEM222, CCND1, GNB1, SMCHD1, CLGN, GIGYF2, FCGBP, CCRL2, STT3A, RNF31, TRIO, HM13, GMDS, LOX, RABAC1, ERBB2, LYN, MRTFB, EXT1, ZNF638, HES6, GFPT1, SLC38A10, MGAT4A, SLC9A3, VSTM5, ARHGEF17, TCTA, ABLIM1, TCN1, PNPLA3, ATP11A, TXNDC11, RTN3, YY1, ENTPD4, ACTR2, ENTPD5, GNPTAB, PPP2CB, ECPAS, SLC27A2, RAB14, SEC31A, SLC6A20, RAI14, AP3B1, TMEM63A, CYP2C18, SLC9A8, PNN, SCIN, PAPSS2, B2M, FUT3, BPIFA2, SAA4, MAP2K4, GLYR1, IL4R, CERK, NACC1, TRIP11, GLI2, HIP1R, ZBTB7A, TGM2, SULT1A2, LIMK2, ALPL, SLC44A2, SLC60A1, TLCD2, H1-4, CD164, TMED3, UBE4A, MFSD1, NPW, BAZ1B, TOX3, EPB41, TSPAN3, RDH10, CRELD2, UCN3, TXNL4A, NUCB1, DHX36, DNAH2, DICER1, SLC35A3, ATP2C2, BIRC6, KDR, SLC25A42, UTP20, STS, BRICD5, EVA1C, SCGB2A1, GALE, GRINA, TNFRSF10A, FUCA2, U2AF2, HIPK3, PHKB, BAIAP2L1, RECQL, FAIM2, DENND1B, PLCB4, NIBAN1, RBM47, SLC25A1, TECR, PDIA6, FAM91A1, CAMK1D, KIFAP3, KCNC3, CRYM, SEC24C, TMEM87B, NAGLU, HSD17B13, CSDE1, ANKRD17, EPRS1, NIPAL3, TANC2, EPM2AIP1, ELMOD2, SMIM31, PLXNB2, PPP6R2, ARID1B, ACSL4, IARS1, HMGCS1, SYVN1, TENT5C, ASCC3, FBLN5, RPN2, ANKIB1, RHOA, CD48, DDAH1, SRPRA, SUN1, LRG1, OPHN1, MIA2, CYB5R1, SLC43A2, GOSR2, PANK3, PCYOX1, SLC15A2, JUND, DCAF1, SERPINA11, TCF4, NAAA, SLC10A7, CEACAM6, GID4, SPINK8, FAM120A, EIF5B, SCGB1A1, SSR2, SGSM2, TBC1D9B, HNRNPDL, PSMC6, GMCL1, TFF3, ATP2A3, GOLGA7B, TTYH3, MFSD12, PLPPR2, HSD17B2, GOLGA5, FBXO9, SPAG9, AFTPH, CFTR, RUNX2, ITPR1, SELENOF, THRB, C4BPB, GOLGA2, CCDC186, SF3B1, FAM174C, TMEM125, CST3, APLP2, ASAP3, FKBP2, PARD3B, WARS1, MDN1, CDC37, SCGB3A1, CBL, SORCS2, ARID1A, FAM174A, SHROOM1, DEFB4A, RAB1A, PRKAR2A, GOLPH3, ROCK2, EDEM3, ZNF664, DNAJB9, BKGD, CYP4X1, PSMD14, BTBD7, HSPA8, HTR1F, MBD3, SGCE, SLC25A46, GBA1, MED24, SHH, RAP1A, SUPT6H, CSF3, SPINK4, B4GALT4, RAD1, IDI1, DNAH1, SLC44A4, NFX1, GUK1, ZNF432, GBF1, PPP1R1A, ACLY, SLC9A7, CSNK1D, GRK3, DUSP6, HLA-E, AGR2, B3GNT9, NDUFV3, EFCAB14, MROH1, FAM114A1, CSRP1, PNPLA7, RBM6, TSC2, WIPI1, MPC2, ZNF292, SMG1, NOTUM, VPS13D, PDP1, GUCY1A1, CYP2A13, MARK2, KLF3, ZMPSTE24, RASEF, SLC45A4, P3H3, PROM1, SUPT5H, CLEC7A, TMEM9, PHF13, SDK1, TMEM213, ATP1A1, LARP1B, TOM1L1, SLC25A18, CLCN3, EGLN3, TNFAIP3, ANKRD11, STKLD1, SLC30A7, HMGCS2, ST6GALNAC1, ZC3H15, OCIAD1, TMC6, DDX21, HIPK2, TST, GET4, DDI2, HLA-DPB1, CP, SLC29A2, ALDH3B2, SYT17, PLOD1, RGL1, AP3D1, CAPN13, ZBED8, PDE10A, TC2N, CMPK1, CREB3L2, STARD4, CAVIN3, PTCD3, CFB, HMGB3, SEC63, ALG1, CRACR2B, RIF1, SAA2, KPNA1, TSPAN1, HSD17B7, FARP1, KLF6, GLO1, DNAJC3, EIF4G2, EID1, EPAS1, ZNF133, MIA3, TNFRSF19, PRPF8, MON2, ARCN1, MANF, FNBP4, AIG1, ABHD17A, ZNF502, RRBP1, ANKRD13D, LMAN2, CNTN5, NME1, DOCK11, VARS1, SNRNP70, MCTP1, DDX5, KDELR2, G3BP2, TRDMT1, COMTD1, TECPR1, NOTCH3, ZG16B, SEMA3C, CEP170, TBL2, LRP6, TIMCC, USP22, SEC16A, MSI2, LARGE2, DNAJA1, ZNF565, CST1, CHPF2, WFDC2, PSMB9, H2BC15, C6orf89, SELENOK, ZBTB46, MT1G, HSH2D, RHOV, EPS8L3, TVP23C, H2AC6, ASL, GMPPB, GOLGA3, COG7, MCF2L, DAZAP2, FAHD2B, PGM2L1, EPHX1, H2BC5, SMPDL3B, NUCLEOLIN, CCL20, USP47, MCU, ERGIC2, MAGED2, VSTM2L, MUC4, KCNK6, SGMS2, GLIS3, SLITRK6, CDYL, IFITM3, NCLN, TUBB2A, SLC25A39, SLC41A2, RIMS1, MGAT1, SRRM2, PHIP, OFD1, PDE4A, NRARP, GK, CXCL2, SCNN1A, ANXA5, IQGAP1, CCDC57, CTNS, USHBP1, ANPEP, GJC3, SYTL2, PKIB, NR2F6, SOX2, DYNLL2, CASD1, MGAT5, FICD, STIM2, UGGT1, SLC46A3, YPEL2, PTTG1IP, DHRS7, SLC7A1, NFKBIZ, UFL1, PKN1, CACNA1E, IDO1, CREB3L1, SCFD1, UNC13B, SLC11A2, LGALS9C, ACAD8, PPP1R9A, DNAJB14, TAPBP, OLFM1, AVL9, LEMD3, MAP3K4, ERGIC1, CFAP65, IBA57, EMC3, ERAP1, MVD, UCHL5, TMED2, CRACR2A, WFDC1, DGKD, ENTPD6, SCNN1B, C4BPA, ZBTB42, SEC62, EXOC6, TMEM59, TFF1, KCNK1, SLC38A12, FAM3C, TACR1, LCN2, JMJD1C, ATP6AP2, SSR3, THRA, SPATS2L, SLC38A1, WASF1, TEP1, TMEM45A, CLIC6, PTPRA, ITLN1, GNL3, SLC7A8, EIF2AK1, SLC9D1, MKNK2, CAPRIN1, SHC2, ARHGEF38, ISG15, IDH2, ZNF800, PI3, CANT1, AKAP9, PCDHA12, FGF13, BTNL9, GLG1, EXOC4, CHDH, KLF4, PSMD8, ARFGAP3, DHDDS, PNISR, SMIM33, CELSR1, STXBP5, RO60, PRUNE2, BPTF, TCEAL3, SRSF6, GALNT1, MAN2B2, FOS, SCD, C12orf57, LIMCH1, EIF4G1, RGS4, GPR107, WIPF2, BLTP1, MTMR6, PSD3, ZDBF2, YIF1A, PLPP5, CEACAM5, PCBD2, MORF4L2, WAC, PGM3, PDZK1IP1, BPIFB2, GALNT12, C16orf89, NCAPG2, RETSAT, ZRANB2, CAB39L, PON2, TMEM245, HEXIM1, MUC13, CHST6, GALNT2, SECISBP2, TDRKH, TOM1, BUD23, FASN, ABCD3, OGFRL1, ANKRD12, IFRD1, CHST4, LARS1, PDXK, SFT2D2, RHOQ, ATP13A2, LRBA, PTPN11, HEPACAM2, SLC30A5, MACF1, ZNF106, NEO1, WFS1, MESD, IFT20, OAT, NCKAP1, KIF3B, MAN1A2, CCPG1, STXBP2, MZB1, ARL1, ZSWIM8, EYS, ACTN1, PGK1, VEGFA, SLC16A3, CSNK1A1, SLC45A3, CHPF, SYNCRIP, FANCM, SORD, EPCAM, NDUFB10, SERPINA1, CMAS, AMN, FADS2, SCP2, SLC35A2, IRGQ, TRAPPC10, GBP3, CYP2J2, R3HDM1, MAGEH1, HMGCR, SYNRG, NCOA7, URB1, FER1L6, TMED4, FHIP2A, WNK2, CARS2, CYFIP2, SRSF11, ASAH1, ZBTB38, ACBD3, SEC61A1, ADH4, AKR1C1, NCOR2, UAP1, ATP1B1, HSP90AB1, CLPTM1L, SPIDR, DDX24, ICMT, DLG1, TF, PCSK5, MTHFD2, TNRC6B, NPLOC4, ILDR1, DNAJB1, NBR1, JTB, TBL1XR1, BLTP2, YIPF6, ALDOB, ENPP4, RFC1, TMC5, ADGRV1, ACAT2, PPIB, MYO1B, CTSZ, NEK6, ROCK1, ST6GAL1, TRPC4AP, USP14, NDNF, COPZ1, RDH11, HSPA9, STRBP, WLS, RNASE4, TSPYL2, RAB27B, NAGA, ATG16L1, MAP3K2, CCDC125, UBE2Z, SLC39A7, TPD52, HLA-C, SMPD3, UBB, SPAG1, DPP9, MLH1, DRAM1, ATR, GALNT7, SACK1D, SVEP1, PSMD1, CSNK1G3, PIK3AP1, PCMTD1, KIF13B, ISG20, SEZ6L2, STX18, ERLEC1, HSPA13, MTURN, TMEM147, KIF1B, LRRC59, DUS1L, LARP1, ELF5, CDS1, ANTKMT, AARS1, TTC19, GALNT3, TMEM181, SLC27A4, HSPH1, SLC31A1, NBEA, XRCC5, UGT2A1, LHFPL7, GOSR1, FLNB, TMED10, ASPH, GJB2, ARSD, ZDHHC21, CCK, DDRGK1, UGT2B7, RCN1, RAB3GAP2, DUSP3, SLC38A2, CCAR1, RAB2A, SLC1A4, GOLIM4, CNDP2, TTC17, MET, HERPUD1, C1orf115, ADAMTS17, STT3B, VPS53, NCOA3, FAM107B, SLC66A1, ERO1A, TMEM198, ERP29, MARCKS, TP53BP1, AQP5, ATP8B1, TFRC, TXLNA, MTDH, HEATR3, TMED5, NDFIP1, ZBTB41, ZNF451, MUC16, DTWD2, NCMAP, SEC23B, SERPINB11, NUAK1, RAB4B, DHRS9, C1orf21, RNF144B, GKN2, ERBB3, KCNQ1, MIB1, SLC35B1, AHI1, TXNRD1, GLCE, INSR, MSMB, ALG14, SND1, ZNF24, CHAC1, TRIM2, FCRL2, COPG1, HNRNPH1, PTP4A2, RAD23B, SSR4, H6PD, QSOX1, PRRC2C, STXBP6, EDEM1, PTPRH, LRPAP1, KCNE3, PIK3C2A, IWS1, ATF5, NDUFV2, AK2, COPA, FDPS, VPS4A, CTSL, SREBF2, DDX3X, CAPN9, ATP6V0B, HLA-DMA, TMEM208, ENTPD7, IPO7, NCALD, NCK2, CNPY2, SLC17A5, SLFN5, KAT6A, GANAB, ANKRD36C, TMEM45B, PSMD11, GGT1, ANKRD36, LTN1, COPB2, TMEM238L, RCN3, PARP4, ST3GAL4, MLLT3, CD63, SEC13, PTGS2, PSMD6, SRGAP1, KDM2A, SHROOM4, MED13L, SCRN1, SYTL5, SCAMP5, RBM5, ALDH18A1, TBC1D23, YTHDC2, ZNF460, MUC1, NFE2L1, ARID4B, ZDHHC9, ADM2, DNAJC25, PRSS16, PURA, TTC14, MCFD2, PRKAA1, MCL1, CA5B, FZD8, NFAT5, FAM50A, PPP1R14B, CATSPERB, EGR1, FOXA3, OAS1, FAM219A, SLC17A9, TTC3, GRK2, GOLGA4, PACS1, SLC4A8, CAPN5, ARMCX3, NPDC1, SMIM14, ACACA, LRRC31, ATP9A, REEP3, LRP10, HYOU1, BAALC, ARHGAP35, NHERF2, KLF2, STIM1, TXNDC15, TMEM238, IBTK, TBC1D16, SFPQ, ADAR, HDAC9, ZSWIM7, NIPAL2, CEACAM7, DDX19A, HEXB, TCEAL8, ATG2B, TSPAN8, THRAP3, PRKAA2, SPCS1, SLC6A6, SPDEF, HLA-DMB, SMAP2, CANX, SRARP, RXRA, SEL1L, RPH3AL, NOX1, IRAK3, ITGB1, RNF216, ENAH, FRY, PRRT2, CGNL1, PDE8B, HOOK3, EML4, RANBP2, NUMB, GAK, SEC61A2, GORASP2, NUCKS1, SACK1E, SDF2L1, HERC2, PAM, UTRN, NAV2, RND3, TRIP12, BPIFB1, UBR4, TRPM4, ANO10, PSAT1, KHDC4, KAZALD1, ZNF621, YME1L1, FOSB, SRD5A3, ARFGEF3, ALDH1L2, CYB5R3, GK5, AJM1, SH3PXD2B, TBXAS1, LASP1, LGALS9B, COG6, STAU1, DNAJC5, PDZD8, TRIM68, MON1B, LSS, ORMDL1, KSR1, AGAP1, DSTN, SDF4, NUCB2, NOMO2, DUSP8, HSD17B4, ZNF91, EIF3B, PABPN1, CHORDC1, MUC5AC, ZNF608, CES1, GOLM1, ZZEF1, RAPGEF2, TBC1D30, NOL7, CFLAR, FN3K, DNAJC10, PSME4, ALG3, ATP13A4, ACADVL, SLC7A11, P2RX4, UGP2, RAB6A, CCDC68, UTP14C, CYP2C8, F5, SYAP1, RAB12, CAMKK2, MAP7, CRISP3, CRIM1, RGPD5, ANAPC5, SLC46A2, CREB3, VEPH1, UCP2, DPYS, PIKFYVE, MYDGF, ZBTB43, SHANK2, TIMP1, MYO7A, P3H4, CCN1, STING1, COG3, BTN3A2, EXTL3, SLC40A1, COPB1, LPGAT1, GSN, CHD2, RAB37, ENPP3, PCNX3, NLRP1, SARAF, ZNF609, RIMKLA, ANXA6, CELF2, NEBL, C1orf162, PTPRN2, PGRMC2, FKBP11, KMT2C, MYH14, PDE4DIP, BDP1, TAX1BP1, PTOV1, RALGAPA2, LMTK2, KPNA7, MFSD2A, TSLIG1, ETV6, IRF3, PDP2, DHRS7B, MAPK6, ESRP1, DYNC1LI2, GCNT3, HLA-DRB5, PHGDH, CKAP4, NEMF, SEC24A, TAB2, IFRD2, ADRA2A, CREBZF, RAB1B, SERINC3, SLC39A6, CFI, SCYL1, HOXB3, B4GALNT3, SRPK1, GOLM2, CYP2A6, GALNT6, LYZ, SEC23IP, DDR1, CCDC25, DYNC1H1, PTPRF, SDR42E2, SELENOS, AZGP1, VPS50, NCAM1, RGS17, EPB41L3, ACSS2, FKBP7, HYAL1, FAAH2, KITLG, SCAF11, PLEKHS1, MPZL1, BRD2, CALM3, RHOU, COMT, PDLIM5, ANO5, RERE, CLCC1, RNF19A, HPS5, FBN2, DIAPH1, ANTXR1, TYMP, MCUR1, CSKMT, MTHFR, EDEM2, CTSS, RHOB, ARGLU1, SUGP2, TENT4B, SRRM1, ACSS1, B3GNT6, TNFAIP2, ZNF33A, HACD3, KBTBD7, SCARB2, PLA2G4A, S100P, CD82, ARHGAP5, UBC, TMEM47, UFM1, LTBR, RHOBTB3, XPNPEP1, SLC22A23, KCNJ16, ALG2, PHF20L1, TSPAN5, RAPGEF3, SLC75A1, PTS, WDR36, CERS4, RAB5A, GSPT1, C6orf62, DMD, SECTM1, MUC2, BPNT2, DPYSL3, PDCD5, ATP2B1, SELENOM, STAT3, UGCG, FIS1, SOCS7, INTS10, MPDU1, SERINC1, TMED9, PRDX2, ARMCX2, DERL3, MARCHF7, SYT7, APOL2, PDIA3, SLC28A3, FKBP14, YIPF5, ANKRD36B, ENTPD8, WDR13, FAR2, PGM1, UBA7, BCL6, PPFIA1, WWP1, HLA-B, ACSL3, OS9, FNDC3A, CBX4, TM9SF4, KIAA0319L, APOL6, SLC35C1, FUT6, SLC26A4, SKIC3, SLC16A14, TAPBPL, ATP13A1, IER3, ELL2, PTGFR, ATM, CD46, CPE, ATP12A, UBA5, PLCG2, ADNP2, CHD9, TMEM205, RAMP1, ARFIP2, AGR3, STAT1, R3HDM4, ABR, TCERG1, SAR1A, SMIM22, TEX261, MX2, CENPO, MAN1A1, ARHGAP21, TM7SF2, ELAPOR1, IQSEC1, SRP72, E2F5, LRRC4C, PRXL2A, UGGT2, BCLAF1, KIDINS220, CCNJL, TAOK1, KRAS, SERPINB4, GPAA1, BDKRB2, SEC24D, SEPHS2, USP36, DMBT1, HSP90AA1, ABHD2, PLIN3, PLXNA3, BRD7, IRAK1, SAMD12, CTTNBP2, GPRC5C, GXYLT2, FUS, CYBA, STARD10, ERP44, TOX4, DAD1, REEP5, RBPMS, BCAP29, TRIM44, TNPO1, HLA-DPA1, GNAQ, EIF2AK3, KRT14, VIPR1, ZMYND8, ERN2, HSD17B12, TMEM229B, DOCK7, CCNC, TMBIM4, ST3GAL1, BEND7, AMD1, SPG7, TCIRG1, TRIM56, DPM2, NAT9, CLDN22, CTSC, XPO6, H2AC8, TET2, CAPN8, SLC34A2, TMED7, IQGAP2, LAMB3, DHCR24, IL18BP, EEF1AKMT3, SPPL2A, P4HB, SAMD9, COX17, SLC25A37, PDE8A, HLA-DRB1, HSPA5, PUS7L, ASNS, C17orf107, C3, TRH, CEP350, MAPK14, TMF1, MFSD6, DERL1, CISD2, TTC13, RARRES1, BRPF3, SLC12A8, SLC5A8, CTNND1, ODR4, YIPF3, SH3KBP1, NKTR, DHCR7, CD99L2, MMAB, PPP6R3, ORMDL3, CXCL17, SCNN1G, BCR, MAP3K10, PGPEP1, AGT, ZC3H12A, COBLL1, TIMM23B, ZHX3, ADIPOR1, RND1, TMEM165, MCTP2, EMC10, TCF25, KCNK15, TCEAL9, EIF3J, MUC5B, NR2F2, ATF4, CCDC192, ATP6AP1, SPNS2, PLEKHG7, VMP1, ATP2A2, TMEM97, SC5D, LRP11, TSPAN13, FADS1, SEMA3E, TFPT, SMAD9, SLC12A2, SERP1, NPIPB15, CHD4, OPTN, ADAM9, LNP1, VMO1, SIL1, SLC5A1, TAGLN2, SEC61B, FITM2, G3BP1, NPEPPS, EIF2S2, SPTAN1, SLC26A2, MAN2A2, MAPK8IP1, SBNO2, ZBTB14, SH3BP4, CCDC47, SRR, BAZ2B, ARHGAP32, EHD4, STOM, BACE2, ITPR3, DDOST, SZT2, PDXDC1, MAGED1, NFIA, GPD1, ICA1, ZFX, EPB41L4B, TSPAN31, TOP2B, MYO1C, MAP2K2, CADPS2, ASH1L, TK2, PHETA2, PGAP6, PPP1CB, JUN, TMEM86A, CRIP2, TEX29, MAN2C1, ARMCX6, PDLIM4, TBC1D4, ZNF667, CYP27B1, KLHL5, BECN1, RC3H2, CTNNA1, SOD2, TSLIG3A, PYCR1, ABCA7, HK2, RASAL1, DNAJC12, C1GALT1, ETNK1, CPD, GMPPA, GLB1, SNX17, RABL6, GCNT2, PRRC1, STX16, CACFD1, CHD8, UROS, FUBP3, SLC30A6, ATAD3B, UHMK1, MYO6, BZW1, RPN1, VPS54, NAPG, SERPINB1, CD55, SERPINF1, RNPEPL1, ABCA5, TPBG, CAND1, SURF4, ERCC3, UFD1, LPIN1, B3GNT2, SLC2A10, ORMDL2, NPTX2, HELB, ZNF281, TMPRSS4, TRIM33, GFUS, GLYATL2, MMACHC, SRP54, AGPS, PSMD7, TMEM192, COQ10B, BMPR1B, LENG9, LENG8, MPV17L, CALU, PARP8, DENND11, IFI6, SEL1L3, HID1, INPPL1, LTF, SLC35A4, CCDC149, ALCAM, RNMT, SVIP, UBA1, USP53, S100A9, TPM4, TM9SF3, ARF1, ITPRID2, KMO, LRRC7, MICAL1, HES4, FGFRL1, SLCO2A1, IFNAR1, SRBD1, SLC35E1, ATP10B, LDLR, FDFT1, TMEM248, AUTS2, PRDX4, CALR, ZNF442, FUT2, DEFB1, LCP1, NLRP2, NEDD4L, ZNF860, TPCN1, HGD, EIF5, ARF3, CHL1, ATP7B, MIGA1, PRAF2, IER2, CYB561, HNRNPM, SUCO, EIF3A, FATE1, SPCS2, LDHA, MECOM, RAP1GAP, TARS1, FGFBP2, LMCD1, TRAM1, RFTN1, SRSF8, CLU, ZKSCAN1, ENTPD1, C1orf122, RNF145, ELP2, CD2AP, TRIB3, MLEC, STRA6, IDE, SHTN1, CENPX, TMEM71, MORF4L1, SEC14L1, PJA2, SPTSSA, PGRMC1, NAMPT, MAP4K4, ZFP69B, PHF3, ZNF706, YES1, CCT6B, PATJ, ZNF189, BCL2L15, ZC3H14, PSMD2, WDR81, LPP, STRN3, GABBR1, MLPH, TGOLN2, OSBP, SSR1, PDIA4, AFF4, LYPD6B, CLINT1, SEC61G, TCEA3, CREB3L4, PLCL2, DAP, PMM2, KLF9, PIGR, USP15, ATXN7L3B, SBF1, APOL1, YIPF2, TMEM167A, UVSSA, MS4A8, OSBPL2, CLDN12, SLPI, FAM177B, ZNF682, CXCL1, CTDNEP1, GRAMD2B, NUDT8, ECE1, XIAP, ALG5, CEP112, SH3TC2, SNRNP200, P4HA2, DUSP23, TNFSF10, LRFN3, TLCD4, ARF4, LDLRAD2, GPX3, SHROOM3, MSMO1, ZNF674, EFR3A, SETD5, PHPT1, SEC11C, GNAS, CASP7, BET1L, LRRFIP2, ATP2C1, SAR1B, DNAJC1, NFIC, AUP1, ZNHIT6, CYB561D2, GALNT5, XBP1, SPCS3, CDC50A, IMMT, CNN2, AACS, PLA2G3, PON3, ABCA13, HSPD1, VCP, SLC35B2, GNB5, TMEM214, UBE2G2, ANK3, KLK11, ATP6V0A2, GNPNAT1, SYNGR2, ADCY6, ALDH1A3, DNAH5, TMEM87A, GOLT1B, SLC39A8, SORL1, SON, RER1, TMEM263, PBRM1, PTP4A1, CMTM6, EHF, ELOVL5, ITPRIPL2
